Paper: PMC8620898
Gene lists read by software from the paper's tables and supplementary files (Rummagene). Names were converted to human gene symbols, whatever the organism studied; row order is not kept.

Column: ijms-22-12599.nxml--Pathway
Caption: described in processing or binding to G4s such as MRE11, DNA2, RPA1 and BLM (**Table 1**)  In this table proteins from different DNA damage pathways, which are functioning at G4s, like binding, unwinding, stabilizing, and so forth, are summarized. The organism in which the G4 interaction was shown is listed. The function which is marked with an asterisk (*) is not proven, yetHRDNA2Rad50Rad51BRCA1BRCA2Mre11NHEJKu80PARP3AIDPARP1BERAPE1NERCSBXAB2XPDXPBRPADDB2Zuo1MMRMutLMSH2MSH6MSH4Exo1TLSPol κREV1Pol θHelicasesFANCJ
Genes (20): AICDA, APEX1, BRCA1, BRCA2, BRIP1, DDB2, DNA2, ERCC2, ERCC3, FUS, HR, MRC1, MSH2, MSH4, MSH6, NR1H2, PARP1, PARP3, REV1, XAB2
